Paper: PMC11464565
Source: Rummagene, which extracts columns of genes from supplementary tables. Genes are given as human symbols even where the study used another organism, and not in the table's order.

Column: 12029_2024_1113_MOESM3_ESM.pdf-0-AKT1
Genes (14): ARID2 CBL CHEK2 ERBB2 FGFR3 HLA-A KDR MED12 NBN PALB2 POLQ RHOA SMO TSC1

Column: 12029_2024_1113_MOESM3_ESM.pdf-0-AKT2
Genes (14): ASXL1 CCND1 CIITA ERBB3 FGFR4 HLA-B KIT MEN1 NF1 PBRM1 PPP2R1A RNF43 SOCS1 TSC2

Column: 12029_2024_1113_MOESM3_ESM.pdf-0-AKT3
Genes (14): ATM CCND3 CREBBP ERBB4 GATA3 HLA-C KLF4 MET NF2 PDCD1LG2 PTCH1 ROS1 SPOP U2AF1

Column: 12029_2024_1113_MOESM3_ESM.pdf-0-ALK
Genes (14): ATR CD274 CTCF ERG GNA11 HNF1A KMT2A MLH1 NFE2L2 PDGFRA PTEN RPL5 STAG1 VHL

Column: 12029_2024_1113_MOESM3_ESM.pdf-0-AMER1
Genes (14): ATRX CD58 CTNNB1 ESR1 GNAQ HRAS KRAS MSH2 NOTCH1 PDGFRB PTPN11 RUNX1 STAG2 WT1

Column: 12029_2024_1113_MOESM3_ESM.pdf-0-APC
Genes (13): B2M CDK12 DAXX ETV6 GNAS IDH1 MAP2K1 MSH6 NOTCH2 PHF6 RAC1 SETBP1 STAT3

Column: 12029_2024_1113_MOESM3_ESM.pdf-0-APLNR
Genes (13): BAP1 CDK4 DICER1 EZH2 H3-3A IDH2 MAP2K2 MTOR NOTCH3 PIK3CA RAD21 SETD2 STAT5B

Column: 12029_2024_1113_MOESM3_ESM.pdf-0-AR
Genes (13): BLM CDKN1A DNMT3A FAS H3-3B JAK1 MAP2K4 MUTYH NOTCH4 PIK3CB RAD50 SF3B1 STK11

Column: 12029_2024_1113_MOESM3_ESM.pdf-0-ARAF
Genes (13): BRAF CDKN1B EGFR FBXW7 H3C2 JAK2 MAP3K1 MYB NPM1 PIK3R1 RAF1 SMAD4 SYK

Column: 12029_2024_1113_MOESM3_ESM.pdf-0-ARID1A
Genes (13): BRCA1 CDKN2A EP300 FGFR1 H3C3 JAK3 MAPK1 MYC NRAS PMS2 RB1 SMARCA4 TGFBR2

Column: 12029_2024_1113_MOESM3_ESM.pdf-0-ARID1B
Genes (13): BRCA2 CDKN2B EPHA3 FGFR2 H3C14 JUN MAX MYCN NTRK1 POLE RET SMARCB1 TP53

Column: 12029_2024_1113_MOESM3_ESM.pdf-1-AKT1
Genes (7): BRAF CDKN1B EZH2 JAK1 NFE2L2 PTEN TSC1

Column: 12029_2024_1113_MOESM3_ESM.pdf-1-AKT2
Genes (7): BRCA1 CDKN2A FGF19 JAK2 NOTCH1 RAF1 TSC2

Column: 12029_2024_1113_MOESM3_ESM.pdf-1-AKT3
Genes (7): BRCA2 CDKN2B FGFR1 JAK3 NOTCH2 RB1 VHL

Column: 12029_2024_1113_MOESM3_ESM.pdf-1-ALK
Genes (7): CCND1 CIITA FGFR2 JUN NOTCH3 RET YAP1

Column: 12029_2024_1113_MOESM3_ESM.pdf-1-APC
Genes (6): CCND2 CTNNB1 FGFR3 KIT NOTCH4 SMAD4

Column: 12029_2024_1113_MOESM3_ESM.pdf-1-APLNR
Genes (6): CCND3 EGFR FGFR4 KRAS NTRK1 SOCS1

Column: 12029_2024_1113_MOESM3_ESM.pdf-1-AR
Genes (6): CCNE1 EPHA3 HGF MCL1 PALB2 SRC

Column: 12029_2024_1113_MOESM3_ESM.pdf-1-AURKA
Genes (6): CD274 ERBB2 HLA-A MDM2 PDCD1LG2 STAT3

Column: 12029_2024_1113_MOESM3_ESM.pdf-1-AXL
Genes (6): CDK2 ERG HLA-B MET PDGFRA SYK

Column: 12029_2024_1113_MOESM3_ESM.pdf-1-B2M
Genes (6): CDK4 ESR1 HLA-C MLH1 PDGFRB TERT

Column: 12029_2024_1113_MOESM3_ESM.pdf-1-BCL2
Genes (6): CDK6 ETV6 IGF1R MYC PIK3CB TP53
